Source: Rummagene, which extracts columns of genes from supplementary tables. Genes are given as human symbols even where the study used another organism, and not in the table's order.

Genes (9): ACTB, CCNA1, CSNK2A2, CTTN, MARK4, NPM1, PCID2, PIK3R3, SAR1A
Column: jcav15p6531s1.pdf-0-Gene_Name

Paper: PMC11632974
